Paper: PMC11844243
Gene lists read by software from the paper's tables and supplementary files (Rummagene). Names were converted to human gene symbols, whatever the organism studied; row order is not kept.

Column: rjaf058.nxml-Table_1-Antibody
Genes (6): BCL6 CD5 CR2 MME SPN CR1
